Source: Rummagene, which extracts columns of genes from supplementary tables. Genes are given as human symbols even where the study used another organism, and not in the table's order.

Genes (6): FGG, FGA, GLS, FGB, VCL, ACTB
Column: main.nxml--Gene_s_name
Caption: found that genes of 5 proteins are associated with cerebrovascular disease and intellectual disability (**Table 1**)  Group of proteins in samples from “S” series obtained from children with ASD, the content of which differs from the control samplesVCLFGGFGBGLSACTBFGA

Paper: PMC6817683
